Paper: PMC6154333
Source: Rummagene, which extracts columns of genes from supplementary tables. Genes are given as human symbols even where the study used another organism, and not in the table's order.

Column: molecules-22-00791.nxml--Gene_Symbol
Caption: and irradiated with a wavelength of 680 nm at a fluence of 5 J/cm2 (**Table 3**)  Genes differentially expressed in 500 µm MCTSs 24 h post PDT using the Human Apoptosis RT2 Profiler PCR Array system. Upregulated genes had a fold change of greater than 1, while downregulated genes had a fold change of less than 1BAXBCL2L10BNIP3BNIP3LCD40LGFASLGIL10TNFRSF11BTNFRSF21
Genes (9): BAX, BCL2L10, BNIP3, BNIP3L, CD40LG, FASLG, IL10, TNFRSF11B, TNFRSF21
